Paper: PMC4060420
Source: Rummagene, which extracts columns of genes from supplementary tables. Genes are given as human symbols even where the study used another organism, and not in the table's order.

Column: v1.xml-Table_4-Gene_list
Genes (12): GNGT2, GSTO1, KRT1, KRT4, MMP2, MS4A1, P4HA1, PPARG, SELENOT, SRA1, SULT2B1, VEGFB
